Paper: PMC12360028
Gene lists read by software from the paper's tables and supplementary files (Rummagene). Names were converted to human gene symbols, whatever the organism studied; row order is not kept.

Column: 13046_2025_3510_MOESM4_ESM.xlsx-S4-Supplementary_Table_4_Cell-subtype_marker_genes_a_used_for_ssGSEA_scoring
Genes (42): ADAM12, AEBP1, ANTXR1, ASPN, BGN, CDH11, CHPF, COL10A1, COL11A1, COL12A1, COL1A1, COL1A2, COL3A1, COL5A1, COL5A2, COL6A3, COL8A1, COMP, CTHRC1, CTSB, FAP, FN1, GJB2, HOPX, HTRA1, IGFL2, INHBA, ISLR, MDK, MFAP2, MMP11, MMP14, NBL1, POSTN, RAB31, RBP4, SERPINH1, SFRP4, SPARC, SULF1, THBS2, VCAN

Column: 13046_2025_3510_MOESM4_ESM.xlsx-S4-Unnamed_1
Genes (58): ALDOA, ANXA1, ANXA2, ATP5F1E, B2M, BST2, C19orf33, CD55, CD59, CEACAM5, COXFA4L3, CST3, CSTB, CTSD, CXCL1, CXCL3, CXCL8, CYSTM1, ELOB, ERO1A, FTH1, FXYD5, GPX1, HLA-B, HSPB1, IFI6, IFITM3, IGFBP6, IL32, KLF6, KLK10, LCN2, LGALS1, LY6E, MMP7, MT-ATP6, MT-CO1, MT-CO2, MT-CO3, MT-ND1, MT-ND2, MT-ND3, MT-ND4, MT-ND5, PI3, PLAUR, RACK1, RPL39, RPL41, RPS17, S100A11, S100A4, S100P, SLPI, SPINT2, TACSTD2, TIMP1, TM4SF1

Column: 13046_2025_3510_MOESM4_ESM.xlsx-S4-Unnamed_2
Genes (7): APOC1, APOE, COX7C, CTSD, EEF1A1, FTL, NUPR1

Column: 13046_2025_3510_MOESM4_ESM.xlsx-S4-Unnamed_3
Genes (27): ACP5, APOC1, CAPG, CCL18, CD68, CD9, CHI3L1, CSTB, CTSB, CTSD, CTSL, CYP27A1, FABP5, FBP1, FN1, FTL, GCHFR, GPNMB, IFI6, LGALS3, LIPA, LPL, NUPR1, PLA2G7, SDC2, SPP1, TREM2

Column: 13046_2025_3510_MOESM4_ESM.xlsx-S4-Unnamed_4
Genes (20): A2M, C1QA, C1QB, C1QC, CTSC, DAB2, F13A1, FOLR2, GPR34, ITM2B, LGMN, MRC1, MS4A4A, MS4A6A, PLTP, RNASE1, SELENOP, SLC40A1, SLCO2B1, STAB1

Column: 13046_2025_3510_MOESM4_ESM.xlsx-S4-Unnamed_5
Genes (8): ARG1, CD163, CD36, CSF1R, IL10, MRC1, PPARG, TGFB1

Column: 13046_2025_3510_MOESM4_ESM.xlsx-S6-Supplementary_Table_6_Primer_sequences_used_for_RT-qPCR_analysis
Genes (11): ARG1, CD163, CSF1R, IFNG, IL1B, MRC1, NOS2, PDGFB, SOCS3, TGFB1, TNF
